Paper: PMC12823012
Source: Rummagene, which extracts columns of genes from supplementary tables. Genes are given as human symbols even where the study used another organism, and not in the table's order.

Column: 43018_2025_1067_MOESM2_ESM.xlsx-Table_S3-Table_S3_PCR_Primers
Genes (8): ACTB, CCL2, CXCL1, CXCL2, CXCL3, IL1B, SMARCA4, TNF

Column: 43018_2025_1067_MOESM5_ESM.xlsx-3h-Unnamed_0; 43018_2025_1067_MOESM13_ESM.xlsx-Ext5b-Unnamed_0
Genes (465): ABL1, ABL2, ACACA, ACTA1, ACTB, ACTG1, ACVR1, ADAMTS14, AFF4, AGO1, AGO2, AJUBA, AKT1, AKT2, AKT3, ALB, ALK, ALOX12B, ALOX5, AMER1, ANKRD11, ANXA6, APC, APLNR, ARHGAP35, ARHGEF28, ARID1A, ARID1B, ARID2, ARID3A, ARID3B, ARID4A, ARID4B, ARID5B, ASXL1, ASXL2, ATF1, ATM, ATP6AP1, ATP6V1B2, ATR, ATRX, ATXN2, ATXN7, AXIN1, AXIN2, AXL, B2M, BACH2, BAP1, BARD1, BCL11B, BCL6, BCL9, BCOR, BCORL1, BCR, BLM, BLTP2, BRAF, BRCA1, BRCA2, BRD4, BRIP1, BTK, CAPRIN2, CARD11, CARM1, CASP8, CCNB3, CCND1, CD28, CDC42, CDH1, CDK12, CDK4, CDK8, CDKN1B, CDKN2A, CHEK2, CIC, CIITA, CLSPN, CMTR2, COL6A6, CREBBP, CSDE1, CTCF, CTNNB1, CTNND2, CUL3, CUX1, CYLD, CYSLTR2, DAXX, DDR2, DDX3X, DDX41, DGKZ, DICER1, DIS3, DKK2, DNHD1, DNMT1, DNMT3A, DNMT3B, DOT1L, DROSHA, DTX1, DUSP22, ECT2L, EGFR, EGR1, EIF4A2, EIF4G1, ELF3, EP300, EP400, EPAS1, EPDR1, EPHA1, EPHA2, EPHA3, EPHA5, EPHA7, EPHB1, EPHB3, EPPK1, ERBB2, ERBB3, ERBB4, ERCC2, ERCC3, ERCC4, ERF, ERN2, ESR1, ETAA1, ETV1, ETV5, ETV6, EWSR1, EZH1, FANCA, FANCC, FANCD2, FAS, FAT1, FBXO11, FBXW7, FGFR2, FGFR3, FGFR4, FLCN, FLG, FLI1, FLNA, FLT1, FLT3, FLT4, FOXP1, FUBP1, FYN, GAB2, GABBR2, GABRA2, GATA3, GFPT2, GFRAL, GLI1, GLUD2, GNAS, GRIN2A, GRIN2D, GTF2I, H3C3, HDAC4, HDAC7, HGF, HIF1A, HLA-A, HLA-B, HLA-C, HNF1A, HOOK1, HRAS, HUWE1, IGF1R, IKBKE, IKZF1, IKZF3, IL6ST, IL7R, INPP4A, INPP4B, INPPL1, INSR, IRF1, IRF4, IRF8, IRS2, ITGB4, JAK1, JAK2, JAK3, JARID2, KAT6A, KBTBD4, KDM5A, KDM5C, KDM6A, KDR, KEAP1, KIT, KLF3, KMT2A, KMT2B, KMT2C, KMT2D, KRT5, KRT6A, KSR2, LARP4B, LATS1, LATS2, LRP5, LRP6, LRRC4C, LTK, LYN, LZTR1, MAFB, MAGI3, MAP2K1, MAP2K2, MAP3K1, MAP3K13, MAP3K14, MAPK1, MAPKAP1, MAST4, MB21D2, MBD6, MDC1, MDGA2, MECOM, MED12, MEF2B, MET, MGA, MGAM, MITF, MLH1, MLLT10, MPEG1, MPL, MPPED1, MSH2, MSH3, MST1R, MTOR, MUC5AC, MYC, MYCN, MYH7, MYH9, MYOD1, NADK, NBN, NCAPD3, NCOA3, NCOR1, NCOR2, NEGR1, NF1, NF2, NFE2L2, NOTCH1, NOTCH2, NOTCH3, NOTCH4, NRG1, NRXN3, NSD1, NTRK2, NTRK3, NUF2, NUP93, NUP98, NUTM1, OLFML2B, P2RY8, PALB2, PARP1, PAX5, PBRM1, PCDHA10, PCDHA12, PCDHB11, PCDHGA2, PCDHGA3, PDGFRA, PDGFRB, PDS5B, PHOX2B, PIK3C2G, PIK3C3, PIK3CA, PIK3CB, PIK3CD, PIK3CG, PIK3R1, PIK3R2, PLCG1, PLCG2, PLK2, PMS1, PMS2, POLD1, POLE, POLG, POT1, PPM1D, PPP2R1A, PRDM1, PRDM14, PREX2, PRKACA, PRKD1, PRSS1, PTCH1, PTEN, PTPRD, PTPRS, PTPRT, RAC1, RAC2, RAD17, RAD21, RAD50, RAD51C, RAD52, RAD54L, RARA, RASA1, RB1, RBBP6, RBL1, RBM15, RECQL, RECQL4, RELN, REST, RET, RHOA, RICTOR, RNF43, ROBO1, ROS1, RPA1, RPS6KA4, RPTOR, RRAGC, RTEL1, RUFY3, RUNX1, RUNX1T1, RYBP, SAMHD1, SERPINB4, SESN3, SETBP1, SETD1A, SETD2, SETD3, SETD5, SETDB1, SF3B1, SFRP1, SGK1, SH2B3, SH2D1A, SHOC2, SLFN11, SLX4, SMAD2, SMAD3, SMAD4, SMARCA2, SMARCA4, SMC1A, SMC3, SMG1, SOS1, SOX17, SOX2, SOX9, SP140, SPEN, SPOP, SRSF2, SS18, STAG1, STAG2, STAT1, STAT2, STAT3, STAT5A, STAT5B, STAT6, STK11, SYK, SYNE1, TAL1, TAP1, TAP2, TBL1XR1, TEK, TERT, TET1, TET2, TET3, TFE3, TGFBR2, TJP2, TLE1, TLE2, TLE4, TMPRSS2, TNFAIP3, TOP1, TP53, TP53BP1, TP63, TRAF3, TRAF7, TRPC3, TSC2, TSHR, TTBK1, TTN, TYK2, U2AF1, UBR5, UPF1, UPF2, USH2A, USP15, USP8, VAV1, VAV2, WDR44, WHR1, WT1, WWP1, XIAP, XPO1, YY1, ZBTB20, ZFHX3, ZFP36L1, ZFP36L2, ZNF536, ZNF750, ZNRF3

Column: 43018_2025_1067_MOESM13_ESM.xlsx-Ext5a-Unnamed_0
Genes (410): ABL1, ABL2, ACACA, ACTG1, ACVR1, ADAMTS14, AGO1, AGO2, AJUBA, AKT2, AKT3, ALB, ALK, ALOX12B, ALOX5, AMER1, ANKRD11, APC, APLNR, ARHGAP35, ARHGEF28, ARID1A, ARID1B, ARID2, ARID3B, ARID4A, ARID4B, ARID5B, ASXL1, ASXL2, ATM, ATP6AP1, ATR, ATRX, ATXN2, ATXN7, AXIN1, AXIN2, AXL, B2M, BACH2, BAP1, BARD1, BCL11B, BCL6, BCL9, BCOR, BCORL1, BCR, BLM, BLTP2, BRAF, BRCA1, BRCA2, BRD4, BRIP1, BTK, CAPRIN2, CARD11, CARM1, CASP8, CCNB3, CD28, CDC42, CDH1, CDK12, CDK4, CDK8, CDKN2A, CHEK2, CIC, CIITA, CLSPN, CMTR2, COL6A6, CREBBP, CSDE1, CTCF, CTNNB1, CTNND2, CUL3, CUX1, CYLD, CYSLTR2, DDR2, DDX3X, DDX41, DGKZ, DICER1, DIS3, DKK2, DNHD1, DNMT1, DNMT3A, DNMT3B, DOT1L, DROSHA, DTX1, DUSP22, ECT2L, EGFR, EIF4A2, EIF4G1, EP300, EP400, EPAS1, EPDR1, EPHA1, EPHA2, EPHA3, EPHA5, EPHA7, EPHB1, EPHB3, EPPK1, ERBB2, ERBB3, ERBB4, ERCC2, ERCC3, ERF, ERN2, ESR1, ETAA1, ETV1, EWSR1, FANCA, FANCC, FANCD2, FAT1, FBXO11, FBXW7, FGFR2, FGFR4, FLCN, FLG, FLI1, FLNA, FLT1, FLT3, FLT4, FOXP1, FUBP1, GAB2, GABBR2, GABRA2, GATA3, GFPT2, GFRAL, GLI1, GLUD2, GNAS, GRIN2A, GRIN2D, H3C3, HDAC4, HGF, HIF1A, HLA-A, HLA-B, HLA-C, HNF1A, HOOK1, HRAS, HUWE1, IGF1R, IKBKE, IKZF1, IKZF3, IL6ST, IL7R, INPP4A, INPP4B, INPPL1, IRF1, IRS2, ITGB4, JAK1, JAK3, JARID2, KAT6A, KBTBD4, KDM5A, KDM5C, KDM6A, KDR, KEAP1, KIT, KMT2A, KMT2B, KMT2C, KMT2D, KRT5, KRT6A, KSR2, LARP4B, LATS1, LATS2, LRP5, LRP6, LRRC4C, LTK, LYN, LZTR1, MAGI3, MAP2K1, MAP2K2, MAP3K1, MAP3K13, MAP3K14, MAPK1, MAPKAP1, MAST4, MB21D2, MBD6, MDC1, MDGA2, MECOM, MED12, MEF2B, MGA, MGAM, MITF, MLH1, MLLT10, MPEG1, MPPED1, MSH2, MST1R, MTOR, MUC5AC, MYC, MYCN, MYH7, MYH9, NCAPD3, NCOA3, NCOR1, NCOR2, NEGR1, NF1, NF2, NFE2L2, NOTCH1, NOTCH2, NOTCH3, NOTCH4, NRG1, NRXN3, NSD1, NTRK2, NTRK3, NUF2, NUP93, NUP98, NUTM1, OLFML2B, PALB2, PARP1, PAX5, PBRM1, PCDHA10, PCDHA12, PCDHB11, PCDHGA2, PCDHGA3, PDGFRA, PDGFRB, PDS5B, PHOX2B, PIK3C2G, PIK3C3, PIK3CA, PIK3CB, PIK3CD, PIK3CG, PIK3R1, PIK3R2, PLCG1, PLCG2, PLK2, PMS1, PMS2, POLD1, POLE, POLG, POT1, PPM1D, PPP2R1A, PRDM1, PRDM14, PREX2, PRKD1, PRSS1, PTCH1, PTEN, PTPRD, PTPRS, PTPRT, RAC1, RAC2, RAD17, RAD21, RAD50, RAD51C, RAD52, RAD54L, RARA, RASA1, RB1, RBBP6, RBL1, RBM15, RECQL, RECQL4, RELN, REST, RET, RHOA, RICTOR, ROBO1, ROS1, RPA1, RPS6KA4, RPTOR, RRAGC, RTEL1, RUFY3, RUNX1T1, RYBP, SAMHD1, SETBP1, SETD1A, SETD2, SETD3, SETD5, SETDB1, SF3B1, SGK1, SH2B3, SH2D1A, SHOC2, SLFN11, SLX4, SMAD4, SMARCA2, SMARCA4, SMG1, SOS1, SOX17, SOX2, SOX9, SP140, SPEN, SPOP, STAG1, STAG2, STAT1, STAT5B, SYK, SYNE1, TAL1, TAP1, TAP2, TBL1XR1, TEK, TERT, TET1, TET2, TET3, TFE3, TGFBR2, TJP2, TLE1, TLE2, TLE4, TNFAIP3, TP53, TP53BP1, TP63, TRAF3, TRAF7, TRPC3, TSC2, TSHR, TTBK1, TTN, TYK2, U2AF1, UBR5, UPF1, UPF2, USH2A, USP15, USP8, VAV1, VAV2, WDR44, WT1, WWP1, XIAP, XPO1, YY1, ZBTB20, ZFHX3, ZFP36L1, ZFP36L2, ZNF536, ZNF750, ZNRF3
